Source: Rummagene, which extracts columns of genes from supplementary tables. Genes are given as human symbols even where the study used another organism, and not in the table's order.

Genes (238): ABCA2 ACACA ACO1 ACP2 ACTG1 ADAR AGO2 AGRN AKT3 ANXA6 APOL2 APOL6 ARB2A ARMCX1 ARRDC3 ATP5MC2 ATP5ME ATP5MG ATP9A AZI2 B2M BRPF3 BRWD3 BST2 BTN3A2 C1QL1 C6orf62 CAMK2N1 CASTOR2 CCNI CD63 CD68 CDC42BPB CEACAM1 CERK CHPF CIRBP CMPK2 CMTM4 CMTR1 CNP CNTN1 DAB2IP DDR1 DDX60 DDX60L DNAJA1 DPH5 DPYSL2 DTX3L DYNLT1 ECE1 EEF1G EEF2 EIF2AK2 EIF3A EIF3L EIF4A2 EIF4B EMC7 EPSTI1 FASN GABRB3 GBP3 GDI1 GNG4 GPBAR1 GPX4 GRINA GRN GSDMD GTPBP1 GYG2 H1-0 H3-3A HELZ2 HERC5 HERC6 HMGCR HSH2D HSP90AB1 HSPA8 HSPD1 IFI16 IFI27 IFI30 IFI35 IFI44 IFI44L IFI6 IFIH1 IFIT1 IFIT2 IFIT3 IFIT5 IFITM3 INPP5A IRF9 IRGQ ISG15 ISG20 ITM2B ITM2C KIF5C LAP3 LGALS3BP LGMN LIPA LONRF2 LY6E MAP1B MAP2 MAP2K2 MARCKSL1 MAVS MAX MDK METRN MOV10 MT-ATP6 MT-CYB MT-ND3 MT-ND4 MT-ND5 MTA1 MTURN MX1 MX2 MYD88 MYL6B NAPA NDUFAF8 NLRC5 NMI NOP53 NPDC1 NT5C3A NT5DC2 NUDT3 OAS1 OAS2 OAS3 ODC1 OGFR OPTN PAPSS2 PARP10 PARP12 PARP14 PARP9 PCSK1N PGLS PHF11 PHPT1 PIK3AP1 PLA1A PLAAT4 PLSCR1 PML PNPT1 PPDPF PPM1K PRKD2 PRPF39 PSMB10 PSMB8 PSMB9 PSME1 PTK2B PTPRN2 PTPRS QARS1 RAB13 RAB3B RAB4A RABGAP1L RABGGTB REEP1 RIGI RNF19B RNF213 RNF31 RSAD2 RTP4 RUNDC3A S100A6 SAMD9 SAMHD1 SCARB2 SERPING1 SHFL SHISA5 SLC12A7 SLC25A3 SLC25A6 SLC35F5 SLC7A2 SLFN5 SMG5 SP100 SP110 SPATS2L STAT1 STAT2 STMN2 TAP1 TAP2 TAPBP TDRD7 TIMM10 TMEM140 TMEM50A TMEM62 TMSB10 TNFSF10 TRIM14 TRIM21 TRIM22 TRIM25 TRIM5 TRIM56 TTC3 TUT4 TXNIP UBA7 UBE2L6 UBE2QL1 UNC93B1 USF2 USP18 USP25 USP34 VAT1 WDR13 XAF1 ZC3HAV1 ZCCHC2 ZNFX1
Column: media-2.xlsx-Sheet1-δ_cells_MDA5_946T_-_Ctrl_vs_IFNa_24_h

Genes (207): ABAT ACTB ACTG1 ADAR AGRN ANXA6 APOL2 APOL6 ARFGEF3 ARHGEF12 ATP5MC2 ATP5MG ATRNL1 B2M BRD2 BRI3 BST2 BTN3A2 CACNA2D1 CASR CASTOR2 CCNI CD63 CD74 CEACAM1 CEBPB CERK CHMP3 CIRBP CLCN7 CLN3 CMPK2 CMTM4 CMTR1 CNP CPE DCX DDIT3 DDIT4 DDR1 DDX60 DDX60L DPY19L3 DPYSL2 DSTN DTX3L ECE1 EEF1B2 EEF1G EEF2 EIF1 EIF2AK2 EIF3L EIF4A2 EIF4B EPSTI1 FAM222A GPC6 GRINA GSDMD GTPBP1 GTPBP2 H1-0 H3-3A HELZ2 HERC5 HERC6 HES1 HSH2D HSPA1B HTRA1 IFI16 IFI27 IFI30 IFI35 IFI44 IFI44L IFI6 IFIH1 IFIT1 IFIT2 IFIT3 IFIT5 IFITM3 IRF9 ISG15 ISG20 ITM2C JUN JUND KIF5C LAP3 LGALS3BP LY6E MAGED1 MAP1B MAX MDK MOV10 MT-ATP6 MT-CO1 MT-CYB MT-ND3 MT-ND4 MUC3A MVB12B MX1 MX2 MYD88 NAPA NECTIN2 NLRC5 NOP53 NSA2 NT5DC2 NUB1 OAS1 OAS2 OAS3 OGFR OPTN PAPSS2 PARP10 PARP12 PARP14 PARP9 PFDN5 PHPT1 PIK3AP1 PLA1A PLSCR1 PML PNPT1 PNRC1 PPM1K PRKD2 PSMB8 PSMB9 PSME1 PTPRN2 PTPRS QPCT RAB3B RABGAP1L RABGGTB RBCK1 RERE RIGI RNASEK RNF11 RNF19B RNF213 RSAD2 RTP4 S100A6 SAMD9 SAMHD1 SEC11C SERPING1 SHFL SHISA5 SLC12A7 SLC25A6 SLC7A2 SMG5 SMIM32 SNRPN SP100 SP110 SP140L SPATS2L SPCS1 SRP9 STAT1 STAT2 SYNGAP1 TAOK1 TAP1 TAP2 TAPBP TDRD7 TIMM10 TMEM140 TMEM62 TMSB4X TNFSF10 TOMM20 TRAPPC9 TRIM14 TRIM21 TRIM25 TRIM5 TRIM56 TTC3 TUBA1B UBA52 UBA7 UBE2L6 UNC93B1 USP18 VIM VPS72 WDR13 XBP1 YWHAQ ZC3HAV1 ZNF3
Column: media-2.xlsx-Sheet1-δ_cells_MDA5_946T_-_Ctrl_vs_IFNa_48_h

Genes (30): ACTG1 AMPD2 ARPP19 ATP5MC2 ATP5ME ATP6V1G1 BEX2 C19orf53 CAMK2N1 CD81 CD99 GPBAR1 GRSF1 GTF2A2 H1-10 HTATSF1 ISCU KRT18 LY6H NOL7 NONO OGFOD3 PDZD8 PHF10 PPDPF SERPINF2 SPCS1 SRP9 TCF25 XBP1
Column: media-2.xlsx-Sheet1-δ_cells_MDA5_946T_-_Ctrl_vs_poly_I_C_24_h

Genes (19): EIF1 EMC10 ERO1A FAM222A IFI6 INSM1 JUN JUND LAMP1 MARCKSL1 MT-ATP6 MXD4 NCKAP5L PCSK1N REEP5 RNH1 RTL8C RTRAF SRP9
Column: media-2.xlsx-Sheet1-δ_cells_MDA5_946T_-_Ctrl_vs_poly_I_C_48_h

Genes (24): ACTG1 AMPD2 BRD4 C1QL1 CACNA2D1 CBX6 CD99 CMTM6 CST3 FUS GNAQ H2AJ ISCU NPDC1 PCSK1N PRPF8 PSAP PTPRF RAB11A SAFB2 SELENON STMN1 UBA52 XBP1
Column: media-2.xlsx-Sheet1-δ_cells_MDA5_946T_-_Ctrl_vs_CVB3_24_h

Genes (371): AASDHPPT ABCA2 ACTR10 ADGRG1 ADGRL1 AGRN AHR AKT2 ALCAM AMOTL1 AMPD2 ANXA5 AP1B1 APLP1 APP ARCN1 ARL1 ARL5B ARMCX3 ARRDC3 ARRDC4 ARVCF ASAH1 ATP2A3 ATP5F1A ATP5MK ATP5PD ATP6AP2 ATP6V0B ATP6V1B2 ATP6V1E1 ATP9A B2M BCAP31 BCCIP BHLHE40 BMI1 C18orf32 C1QL1 CALM1 CALM2 CAPZA2 CCDC117 CCDC30 CCDC47 CCDC92 CCNG1 CCNG2 CCNL2 CCPG1 CD276 CDC123 CDC42EP3 CDC42SE2 CDK16 CELF3 CERCAM CFL1 CFL2 CHPF2 CIRBP CLK1 CLPX CLSTN3 CMTM6 CNEP1R1 COPE COPS2 COX16 COX6C CREBRF CST3 CYCS CYP51A1 DCUN1D5 DEGS1 DHX36 DHX9 DNAJA1 DPH3 DRAP1 DRD2 DSG2 DSTN DYNLT3 E2F6 EEF2 EHMT1 EIF1 EIF1B EIF3M EIF4A2 EIF5 ELF1 ELF3 ELL2 EMC10 EMC3 EMC7 ENPP4 ENSA EPB41L1 EPCAM ERO1A ESD ETFA EVL FAM234A FASN FASTK FBXO32 FBXW4 FGD1 FNTA FOCAD FXYD6 FZR1 G0S2 GABRB3 GDF15 GET1 GINM1 GMFB GNAI1 GNAZ GNG10 GNL3 GNS GOLM2 GP1BB GPC1 GPCPD1 GPRC5C GTF2A2 H1-2 H2AJ HACD2 HACD3 HAPSTR1 HBP1 HDAC2 HES1 HINT1 HMGB2 HMGN3 HNRNPD HNRNPH2 HNRNPK HNRNPU HOOK1 HSP90AA1 HSP90B1 HSPA4L HUWE1 IGFBP5 INSM1 IQSEC1 IQSEC3 ITM2C ITPK1 KDELR2 KDM1A KIF12 KIF1A KIF5C KLF10 KLHL15 KLHL24 KMT2E KPNA6 LAMP2 LAMTOR3 LAPTM4A LAPTM4B LIN7C LMBRD1 LPCAT1 LRBA LRRN2 MAFB MAGED1 MAL2 MAP2K2 MAPK1IP1L MAPK6 MAVS MED10 MICOS10 MMGT1 MOB4 MROH1 MSMO1 MT-CO1 MYH14 MYO18A MZT1 NAA15 NAA20 NARS1 NAT14 NAV1 NDFIP1 NDUFA5 NDUFAB1 NDUFB4 NECTIN1 NFIC NIPSNAP3A NLK NME3 NOL11 NOL7 NOP53 NPC2 NPDC1 NR1D1 NRXN1 NUFIP2 NUMA1 OCIAD1 OCLN ODC1 OFD1 OS9 OSTC OTUD4 PBX2 PCDH1 PCED1A PCGF5 PCSK1N PEBP1 PFDN2 PFN2 PHF2 PJA2 PKN1 PLD3 PLEKHB2 PLEKHF2 PLS3 PLXNA2 PLXNB2 POLR2G POLR2H PPP1R10 PPP2CA PPP3R1 PPP4R3A PPT1 PREPL PRSS12 PSKH1 PSMB5 PSMC2 PSMD10 PSMD3 PTMS PTPRF PTPRN PTPRN2 PTPRS PTPRT RAB10 RAB11A RAB14 RAB18 RAB2A RABGGTB RAP1A RCN1 RCOR3 RFK RHNO1 RLIM RND3 RNF14 RRAGC RRAGD RTL8C RTRAF SAP18 SAR1B SC5D SCG3 SERINC1 SESN1 SEZ6L2 SH3GLB1 SIPA1L3 SLC25A33 SLC35G2 SLC38A10 SLC38A2 SLC44A2 SLU7 SMAD5 SMIM32 SNRPB2 SNX3 SREBF2 SRSF3 ST3GAL1 STT3B SVIP SYPL1 TAF13 TAF7 TBC1D9B TBL1XR1 TIMM17A TM9SF2 TM9SF3 TMBIM6 TMED7 TMEM128 TMEM130 TMEM14A TMEM167A TMEM175 TMEM176A TMEM183A TMEM59 TMEM70 TNS3 TOB1 TOMM70 TPD52 TRAM1 TRAPPC5 TRAPPC9 TRMT10C TSC22D1 TSPAN6 TSPAN7 TTR TXNDC17 TXNIP UBE2B UBE2D3 UBE2G1 UBE2R2 UFM1 UGDH UNC5A USF2 USP20 USPL1 VAPA VASH1 VDAC1 VEZF1 VPS54 VTA1 WDR13 WDR74 WNT4 XIAP YIPF5 YPEL2 YTHDF2 ZBTB2 ZBTB33 ZMAT2 ZNF121 ZNF362 ZNF428 ZNF44 ZNF625 ZNF709 ZSCAN18
Column: media-2.xlsx-Sheet1-δ_cells_MDA5_946T_-_Ctrl_vs_CVB3_48_h

Genes (1258): A1CF AACS AASDHPPT ABAT ABCA2 ABCA3 ABCA5 ABCA7 ABL1 ACACA ACADVL ACAP3 ACLY ACP2 ACTB ACTG1 ACTR1B ACYP2 ADAMTS2 ADAMTS9 ADAP2 ADAR ADCYAP1 ADGRF3 ADGRL1 AEN AGA AGAP1 AGO2 AGRN AGTRAP AHCY AKAP9 AKIRIN1 AKT1S1 AKT3 ALG13 AMFR AMIGO2 AMPD2 ANAPC11 ANAPC15 ANAPC5 ANK2 ANK3 ANKFY1 ANKH ANKRD40 ANOS1 ANXA6 AP1G2 AP1M1 AP3B1 AP3D1 APH1A APLP1 APMAP APOBEC3F APOL2 APOL6 ARB2A ARFGEF3 ARGLU1 ARHGAP24 ARHGAP44 ARHGDIA ARHGEF10L ARID3A ARL3 ARL5B ARL6IP4 ARLN ARMCX1 ARMCX2 ARMCX6 ARPC1B ARPC5L ARPP19 ARRDC1 ARRDC3 ARSD ASB1 ASL ASPH ASPNAT ASS1 ATN1 ATOX1 ATP5F1B ATP5F1D ATP5MC2 ATP5ME ATP5MG ATP5PB ATP6V0E1 ATP6V1B2 ATP9A ATRN ATRNL1 ATXN2 ATXN7L3 ATXN7L3B AZI2 B2M B3GAT1 BAALC BAG1 BAK1 BASP1 BATF2 BAX BAZ2B BCAR1 BCAT2 BCL2L13 BCOR BIRC2 BLCAP BLOC1S1 BLTP1 BLTP2 BLTP3A BLZF1 BMAL2 BMF BORCS5 BRD2 BRI3 BRI3BP BRMS1 BRPF3 BRWD3 BST2 BTG2 BTN2A1 BTN3A2 C12orf57 C18orf32 C19orf12 C1QL1 C1orf122 C21orf58 C4orf33 C6orf62 CA11 CACNA1C CACNA1D CACNB2 CADPS CALCOCO2 CALD1 CALM3 CALR CAMK2N1 CAMLG CAMSAP1 CAMTA2 CAND1 CANX CAPN1 CAPN2 CARM1 CARS2 CASP7 CASTOR2 CASZ1 CBLN1 CBR1 CBX5 CBX6 CC2D2A CCDC124 CCDC167 CCDC50 CCDC69 CCNB1IP1 CCND2 CCNI CCNL2 CCNY CD164 CD47 CD63 CD68 CD74 CD99 CDC42BPB CDC50A CDCP1 CDK16 CDK18 CDK5RAP3 CDKN1C CDS2 CEACAM1 CEBPG CEBPZOS CERK CFDP1 CGN CHD3 CHLSN CHMP2A CHMP3 CHMP4B CHMP5 CHP1 CHPF CHST1 CHST8 CIRBP CISD1 CLCN3 CLCN4 CLCN5 CLCN7 CLIC4 CLINT1 CLIP2 CLIP3 CLMP CLN3 CLN5 CLN8 CLOCK CLSTN2 CLTA CLTB CMPK2 CMTM4 CMTR1 CNDP2 CNP CNTN1 CNTNAP2 COA4 COA8 COL4A5 COMMD6 COMTD1 CORO7 COX17 COX7A2 COX7A2L COX8A CPEB2 CPNE1 CPQ CREB3L2 CREBL2 CRELD1 CRMP1 CRTC1 CRTC3 CRYBA2 CSTF2T CTNNBIP1 CTNND2 CTSA CTSB CTSL CTXN1 CUL3 CUL7 CXCL16 CXorf38 CYB5R3 CYREN CYSTM1 CYTH1 DAB1 DAB2IP DACH1 DAGLA DCAF6 DCAKD DCTN1 DCTN3 DCX DDB1 DDIT3 DDIT4 DDR1 DDX24 DDX39A DDX46 DDX60 DDX60L DEDD DHCR24 DHRS2 DHRS7 DICER1 DIPK2A DISP3 DLG1 DLG4 DNAJA1 DNAJC11 DNASE2 DNPEP DOCK6 DPYSL2 DRAP1 DSP DSTN DTX3L DVL1 DVL3 DYNC1H1 DYNC1I1 DYNLL1 DYNLRB1 DYNLT1 ECE1 EEF1A2 EEF1B2 EEF1G EEF2 EFHC1 EFNB1 EFR3A EHMT1 EIF2AK2 EIF3A EIF3F EIF3K EIF3L EIF4A2 EIF4B EIF4E3 EIF4EBP2 EIF4G2 ELF1 ELFN2 ELMO1 EMB EMC10 EMC7 EML2 EML6 ENO1 ENO2 ENPP2 ENSA ENTPD4 ENTPD6 EPCAM EPN1 EPS8L2 EPSTI1 ERAP1 ERBB3 ERO1A ETV6 EVA1B EVL EXT1 F10 FAAP20 FAM20B FAM32A FAM3A FAM50A FAR1 FARP1 FASN FAXDC2 FBRSL1 FBXL15 FBXO46 FBXO6 FBXW5 FBXW8 FDFT1 FDPS FGFR3 FGFR4 FIS1 FKBP1B FLNB FLOT2 FLYWCH2 FMO5 FMR1 FOCAD FOXA1 FOXP1 FRA10AC1 FTH1 FUCA2 FURIN FUS FXYD6 FYCO1 GABARAP GABBR1 GABRB3 GALNT11 GALNT13 GALNT2 GAMT GAS2L3 GATD1 GBA1 GC GCG GCNT1 GCNT3 GDI1 GIPR GLG1 GLYCTK GMPR GNAQ GNB1 GNB2 GNG12 GNG4 GNL3L GNS GOLGA3 GOLPH3L GPAA1 GPBAR1 GPC1 GPC3 GPD1 GPI GPR137 GPR180 GPR27 GPX4 GRIA3 GRINA GRN GSDMD GSE1 GTPBP1 GTPBP2 GTPBP6 GUCD1 GUCY2C GUK1 GYG2 H1-0 H2AJ H2BC21 H3-3A HADHA HAGHL HBS1L HCN1 HCN2 HDAC1 HDGF HDGFL3 HDLBP HECTD4 HELZ2 HERC2 HERC5 HERC6 HEXA HEXB HEXD HIPK2 HIRA HMGCR HNF4A HNRNPH2 HNRNPUL1 HOPX HPS3 HRAS HS6ST1 HSBP1 HSD17B10 HSD17B14 HSH2D HSP90AB1 HSP90B1 HSPA1B HSPA5 HSPA8 HSPD1 HSPE1 HTATIP2 HTATSF1 HTRA1 HTT HUWE1 IDS IER2 IFI16 IFI27 IFI30 IFI35 IFI44 IFI44L IFI6 IFIH1 IFIT1 IFIT2 IFIT3 IFIT5 IFITM3 IFNAR1 IFT57 IGBP1 IGF1R IGF2R IGFBP5 IGSF1 IGSF21 IGSF8 IL13RA1 IL17RC ILF3 ILRUN IMPDH2 INO80 INO80E INPP5A INPPL1 INS INSM1 INSR INTS1 INTS11 INTS3 IP6K1 IQSEC1 IRF2 IRF2BPL IRF9 IRGQ IRS2 ISG15 ISG20 IST1 ITFG1 ITGA3 ITGA6 ITGA7 ITGAV ITGB1BP1 ITM2B ITM2C JUNB JUND KALRN KAZN KCMF1 KCNC3 KCNMA1 KCNS3 KDM2A KIAA0040 KIAA0586 KIAA1217 KIF1A KIF3A KIF3C KIF5C KIFC2 KLHDC10 KLHL2 KLHL36 KMT2E KRT10 KRT18 KSR2 LAMP2 LAMP3 LAMTOR4 LAP3 LAPTM4A LDOC1 LEPROTL1 LGALS3BP LGALS8 LGMN LIMA1 LIMD1 LIPA LLGL2 LMO4 LNPEP LONRF2 LOXL4 LRATD2 LRBA LRCH2 LRIG3 LRP1 LRP10 LRP1B LRP3 LRP8 LRRC41 LRRC4B LSM4 LUC7L LY6E LYZ MACF1 MAD2L2 MAGED1 MAL2 MANF MANSC1 MAP1B MAP1LC3A MAP2K2 MAP3K15 MAP3K9 MAP4K4 MAP6 MAPK8IP1 MAPKAPK2 MARCHF8 MARCKS MARCKSL1 MAST3 MATCAP1 MAVS MAX MBD3 MCF2L MCFD2 MCM7 MCRIP1 MDK MED25 MEGF8 METRN MFAP4 MGAT4A MGAT4B MGLL MICAL1 MICOS13 MLLT3 MLLT6 MLXIPL MMP24OS MNX1 MOCS2 MOV10 MPST MROH1 MSI2 MSMO1 MSRA MT-ATP6 MT-CO1 MT-CO2 MT-CO3 MT-CYB MT-ND2 MT-ND3 MT-ND4 MT-ND4L MT-ND5 MTA1 MTCH1 MTCH2 MTCL2 MUC13 MUC3A MVB12A MX1 MX2 MXD4 MYBBP1A MYD88 MYDGF MYEF2 MYL6 MYL6B MYO16 MYO1D N4BP1 NACAD NAPA NAV1 NBEA NBN NCOA7 NCOR2 NCS1 NCSTN NDFIP1 NDUFA11 NDUFA13 NDUFAF8 NDUFB11 NDUFB5 NDUFB6 NDUFB8 NDUFC2 NDUFS5 NDUFV1 NECAB2 NECAP1 NECTIN2 NEFM NELL2 NETO1 NEU1 NEURL1 NFE2L1 NFIC NHERF1 NIPSNAP3A NKX2-2 NLGN2 NLRC5 NMI NMT1 NMT2 NNT NOP53 NOVA1 NOVA2 NPC2 NPDC1 NR3C1 NREP NRSN2 NRXN1 NSA2 NSD1 NSF NSMF NT5C3A NT5DC2 NUB1 NUDC NUDT16L1 NUDT3 NYAP1 NYNRIN OAS1 OAS2 OAS3 OAZ1 OAZ2 ODC1 OGFR OLFML3 ONECUT2 OPTN ORAI2 ORMDL3 OS9 OTUD3 OTUD4 P2RX4 P4HTM PACS2 PAM16 PAPOLA PAPSS2 PARK7 PARM1 PARP1 PARP10 PARP12 PARP14 PARP9 PARVA PATJ PATL1 PBDC1 PBX1 PBX2 PBXIP1 PCBD1 PCBP4 PCDHA4 PCED1A PCGF2 PCGF5 PCLO PCNT PCSK1N PCSK2 PCYOX1 PDIA3 PDIA6 PDK2 PDXK PDZD8 PEA15 PEG10 PGLS PGPEP1 PGRMC2 PHF1 PHF11 PHKA2 PHKB PHPT1 PI4KA PI4KB PIK3AP1 PIK3R2 PILRB PIM2 PIN1 PINK1 PITPNM2 PITRM1 PKD1 PKN1 PLA1A PLA2G12A PLAAT4 PLAC8 PLCB4 PLCXD1 PLD5 PLEKHA4 PLP2 PLPP3 PLSCR1 PLXND1 PML PMVK PNPLA6 PNPLA7 PNPT1 PNRC1 POLR1D POLR2L POMGNT1 PPA2 PPDPF PPIB PPL PPM1K PPP1CA PPP1R10 PPP1R15B PPP2R3B PPP2R5B PPP3CB PPP6R1 PPT1 PRDM4 PRDX2 PRDX4 PRDX5 PRKACA PRKAR2A PRKD2 PRKDC PROCR PROM1 PRPF39 PRR12 PRRG2 PRXL2A PSD PSMA3 PSMB10 PSMB5 PSMB8 PSMB9 PSMD11 PSME1 PSMF1 PSMG1 PTBP1 PTK2B PTMS PTOV1 PTPA PTPN4 PTPRF PTPRN2 PTPRS PTPRT PWWP3A QARS1 QDPR QKI QPCT RAB11A RAB11FIP4 RAB12 RAB13 RAB15 RAB3B RAB3C RAB3GAP1 RAB4A RAB6B RAB8A RABAC1 RABGAP1L RABGGTB RABL6 RAD23A RALYL RAP2C RAPGEF2 RBCK1 RBM4 RBM6 RBP1 RC3H2 RCAN2 RCN1 REEP1 REEP5 RETREG1 RETREG3 REXO2 RFX3 RFX5 RGL2 RGL3 RGS2 RHOA RIC1 RIGI RIMS2 RIPK1 RNF11 RNF19B RNF213 RNF31 RNF4 RNF43 RNH1 RSAD2 RSRP1 RTL5 RTN2 RUNDC3A RYR1 S100A6 SAFB SAFB2 SAMD9 SAMD9L SAMHD1 SAT1 SAT2 SBF1 SCARB2 SCG3 SCG5 SCLT1 SCN9A SCNM1 SDC4 SDK2 SDR39U1 SEC16A SEC62 SELENOH SELENOK SERF2 SERINC1 SERPINA10 SERPINF1 SERPINF2 SERPING1 SERPINI1 SESTD1 SETX SEZ6 SFPQ SGSM2 SH3BGRL SH3BGRL3 SH3GLB1 SH3GLB2 SHANK2 SHC2 SHFL SHISA5 SIL1 SIPA1L3 SLC12A7 SLC18A1 SLC25A14 SLC25A28 SLC25A3 SLC25A6 SLC26A11 SLC29A4 SLC2A11 SLC2A13 SLC35B1 SLC35F5 SLC38A10 SLC38A3 SLC43A3 SLC4A8 SLC50A1 SLC7A2 SLC7A5 SLC9A7 SLC9D1 SLFN5 SLIT3 SLITRK1 SLU7 SMAD5 SMARCD1 SMCHD1 SMDT1 SMG5 SMIM15 SMIM32 SMIM7 SNAP91 SND1 SNF8 SNRK SNRNP27 SNRNP70 SNRPN SNX6 SOAT1 SOD2 SORL1 SOS2 SOX12 SP100 SP110 SP140L SPATC1L SPATS2L SPECC1L SPG7 SPNS1 SPTAN1 SPTBN1 SQSTM1 SRPRA SRSF12 SST ST6GAL1 STARD10 STARD5 STAT1 STAT2 STAT3 STC1 STK25 STMN1 STMN2 STRAP STUB1 STX10 STX17 SUN2 SUPT3H SWI5 SYAP1 SYT13 SYT5 SYT7 TACC2 TAF11 TAGLN3 TALDO1 TAP1 TAP2 TAPBP TAX1BP3 TBC1D14 TBC1D16 TBC1D20 TBC1D8 TBC1D9B TBCB TBCC TBK1 TBL1X TCEAL2 TDRD7 TENM1 TENM3 TENT5A TERF2IP TGFBR1 TGOLN2 THOC5 TICAM1 TIMM10 TIMM13 TIMP1 TIMP2 TLN1 TMBIM1 TMED7 TMEM109 TMEM120A TMEM132B TMEM140 TMEM141 TMEM176A TMEM179B TMEM229B TMEM25 TMEM268 TMEM50A TMEM59 TMEM62 TMEM63A TMEM9 TMEM9B TMOD2 TMSB10 TMSB4X TNFRSF1A TNFSF10 TNR TOB1 TOMM20 TOMM40L TOMM7 TOR1A TP53INP2 TPRG1L TRAF7 TRAFD1 TRANK1 TRAPPC9 TRIM14 TRIM2 TRIM21 TRIM22 TRIM25 TRIM26 TRIM34 TRIM38 TRIM5 TRIM56 TRIP12 TRIQK TRIR TRNP1 TRO TRPM3 TSC22D1 TSHZ2 TSPAN3 TTC3 TTLL7 TTR TUBA4A TUBB2B TUBB3 TUT4 TXNDC11 TXNIP TXNL4A TXNRD1 UBA52 UBA7 UBC UBE2E2 UBE2I UBE2L6 UBE2QL1 UBE4B UBL3 UBR4 UBXN1 UBXN11 UBXN6 UCHL1 UCK1 UCP2 UFM1 UGDH UHMK1 ULK1 UNC13A UNC13B UNC93B1 UQCRB USF2 USP10 USP12 USP18 USP22 USP25 USP34 USP9X UTP23 UVRAG UVSSA UXT VAPB VARS1 VAT1 VCF2 VCPIP1 VEGFB VIL1 VLDLR VPS13B VPS13C VPS26B VPS26C VPS28 VPS39 VWA5B2 WBP1 WDFY1 WDFY3 WDR13 WDR37 WDR45B WDR6 WDR82 WNK1 WSB1 WSB2 XAB2 XAF1 XIAP XKR7 XRN1 YBX1 YEATS2 YIPF3 YPEL5 YTHDF3 YWHAE ZBTB2 ZBTB33 ZBTB42 ZBTB46 ZBTB48 ZC3HAV1 ZCCHC2 ZFTA ZMAT3 ZMYM3 ZMYND11 ZNF219 ZNF423 ZNF512 ZNF687 ZNF706 ZNFX1 ZSCAN18 ZSWIM8
Column: media-2.xlsx-Sheet1-EC_cells_1_MDA5_946T_-_Ctrl_vs_IFNa_24_h

Genes (1239): ABAT ABCA3 ABHD12 ABL1 ABTB2 ACACA ACAT2 ACHE ACLY ACO1 ACP2 ACSF2 ACTB ACTG1 ACTR1B ACTR2 ADA2 ADAMTS2 ADAR ADGRL1 ADIPOR1 AFF4 AGAP1 AGPAT3 AGRN AGT AGTRAP AHCY AK1 AKAP11 AKR7A2 AKT1S1 AKT3 ALS2 AMDHD2 AMPD2 ANAPC15 ANAPC5 ANK2 ANK3 ANKFY1 ANKRD11 ANKS4B ANO9 ANXA6 APOBEC3F APOL2 APOL6 AQP3 ARAF ARF5 ARFGEF3 ARHGAP6 ARHGEF11 ARHGEF12 ARHGEF18 ARHGEF2 ARHGEF40 ARID3B ARID4B ARIH1 ARL2 ARL2BP ARL3 ARL5B ARL6IP4 ARL8A ARMCX1 ARMCX2 ARPP19 ARRDC4 ARVCF ASAP1 ASB1 ASL ASS1 ATOSA ATP13A3 ATP5F1D ATP5F1E ATP5MC2 ATP5MC3 ATP5ME ATP5MG ATP5PB ATP6AP2 ATP6V1A ATP9A ATRNL1 ATXN1 AUTS2 AZI2 AZIN1 B2M BAG1 BAK1 BAZ2A BCAR1 BCAS4 BCL2L1 BCL9L BEX1 BHLHE40 BICDL1 BLCAP BLOC1S1 BLTP2 BLTP3A BLZF1 BMF BMP2 BORCS7 BPNT2 BRD2 BRD3 BRD7 BRI3 BRI3BP BRPF3 BRWD3 BSG BSN BST2 BTG2 BTN2A1 BTN3A2 BUD31 C12orf57 C19orf53 C1QL1 C1orf122 C1orf198 C1orf52 C21orf58 C22orf42 C4orf33 C6orf62 CABIN1 CACNA1C CADM2 CADPS CALB2 CALD1 CALM3 CALR CAMK2N1 CAPN1 CARM1 CASK CASTOR2 CBFA2T3 CBLN1 CBR1 CBX5 CBX6 CCDC167 CCDC50 CCDC71L CCDC9 CCDC97 CCNB1IP1 CCNC CCND1 CCNI CCNL2 CCT6A CD164 CD24 CD276 CD63 CD68 CD74 CD99 CDC42BPB CDC42EP3 CDCP1 CDH17 CDK12 CDK16 CDK18 CDK2AP1 CDKN1B CDS2 CEACAM1 CEBPB CEBPG CEBPZOS CERK CERS2 CETN2 CFAP95 CFL1 CFL2 CGN CHCHD5 CHGA CHLSN CHMP1A CHMP2A CHMP3 CHMP5 CHORDC1 CHP1 CHST12 CHST8 CIRBP CLCN3 CLCN5 CLCN7 CLIP2 CLIP3 CLN3 CLSTN1 CLSTN2 CLSTN3 CLU CMPK2 CMTM4 CMTR1 CNGA4 CNIH2 CNP CNTN1 CNTNAP2 COA4 COA8 COL4A5 COL5A2 COLGALT1 COMMD7 COPG2 COX16 COX17 COX4I1 COX7A2 COX7A2L COX7C CPD CPE CPEB2 CPNE1 CPQ CREB3L1 CREBBP CREBRF CREBZF CRK CRKL CRMP1 CRTC2 CRTC3 CSRNP2 CTSA CTSB CTSD CTSL CTSZ CTXN1 CXCL16 CXorf38 CYB5R3 CYTH1 DAB2IP DAGLA DBI DBNL DCAKD DCDC1 DCP1A DCTN3 DCX DDB1 DDIT3 DDIT4 DDR1 DDX46 DDX60 DDX60L DEDD DEDD2 DENND11 DGCR2 DGKQ DGLUCY DHRS2 DHRS7 DIP2C DMAC2L DNAJA1 DNAJA3 DNAJB1 DNASE2 DNPEP DOK4 DOT1L DPF2 DPP7 DPYSL2 DST DSTN DTX3 DTX3L DUS1L DYNC1H1 DYNLRB1 DZIP3 E2F4 ECE1 ECHS1 ECI1 EDA EDIL3 EEF1A2 EEF1B2 EEF1G EEF2 EEIG1 EFNB1 EFNB3 EGR1 EHMT2 EID1 EIF1 EIF2AK2 EIF2S3 EIF3A EIF3F EIF3H EIF3L EIF4A2 EIF4B EIF4EBP2 EIF4G2 EIF5 ELAPOR1 ELAVL2 ELF1 ELF3 EMC10 EMC4 ENSA ENTPD1 ENTPD6 EP300 EPB41 EPB41L3 EPHX2 EPM2AIP1 EPN1 EPSTI1 ERAP1 ERF ERLN ESD ETV6 EVC EVL EXT1 FAM171A1 FAM20B FAM222A FAM234A FAM3C FARP1 FASN FBH1 FBXO6 FBXW4 FCGRT FDFT1 FDPS FGFR4 FHIP2B FIS1 FITM2 FKBP10 FLCN FLYWCH2 FMO5 FNBP4 FNIP1 FNIP2 FOCAD FOS FOXA1 FOXJ2 FOXP1 FOXP4 FURIN FXYD6 FYRD1 GABARAP GABRB3 GATD1 GBA1 GC GCHFR GDF15 GDI1 GGA2 GHITM GINM1 GLA GMPR GNAQ GNB1 GNG10 GNG12 GNG2 GNG4 GNL3L GOLGA3 GOLGA7B GOLM2 GOSR1 GPBP1 GPBP1L1 GPC1 GPR180 GPX3 GRAMD2B GRAMD4 GRINA GRN GSDMD GSTP1 GTF2A2 GTPBP1 GTPBP2 GXYLT2 GYG2 H1-0 H1-2 H2AJ H2BC21 H3-3A H4C16 HACD3 HADHA HAGH HBS1L HCFC1R1 HDDC2 HDLBP HECA HELZ2 HERC2 HERC5 HERC6 HERPUD1 HEXB HEXD HEXIM1 HIGD1A HINT1 HIPK2 HIPK3 HIRA HMGCR HMGCS1 HMGN3 HNF4A HNRNPH3 HNRNPLL HNRNPUL1 HOPX HPN HPS1 HSD17B14 HSD17B4 HSF1 HSH2D HSP90AA1 HSP90AB1 HSPA1A HSPA1B HSPH1 HTATIP2 HTATSF1 HTRA1 HUWE1 HYOU1 IDI1 IDS IER2 IER3IP1 IFI27 IFI30 IFI35 IFI44 IFI44L IFI6 IFIH1 IFIT1 IFIT2 IFIT3 IFIT5 IFITM3 IFNGR2 IGF2BP2 IGFBP2 IGSF1 IGSF21 IGSF8 IL17RC ILK ILRUN INA INO80D INS INSM1 INSR INTS7 IP6K1 IRF7 IRF9 IRGQ ISCU ISG15 ISG20 IST1 ITGA3 ITGAV ITM2C ITPKC ITPR3 JADE2 JMY JUN JUNB JUND KANSL1 KAT6A KATNAL1 KCNK5 KCNS3 KCTD12 KCTD16 KDM2A KDM5C KDM6A KEAP1 KHSRP KIAA0040 KIAA0232 KIAA0408 KIAA1191 KIAA1217 KIF12 KIF1C KIF5C KIFAP3 KLF6 KLHL24 KMT2B KMT2D KRT18 LAMB2 LAMP1 LAMP2 LAMTOR1 LAMTOR4 LAP3 LARP1 LARP4 LEMD2 LGALS3BP LGMN LIMA1 LIMD1 LMBR1 LMNA LMO4 LMX1B LNPEP LONP1 LONRF2 LOXL4 LRATD2 LRP1 LRP1B LRPAP1 LRRC10B LRRC37B LRRC41 LRSAM1 LSAMP LSM4 LSS LY6E LZTS2 M6PR MACO1 MAF MAGED1 MAGED2 MAN1A2 MANEAL MAP1B MAP1LC3A MAP3K10 MAP3K12 MAP3K15 MAP3K4 MAP4K4 MAPK1 MAPK4 MAPK8IP1 MARCHF8 MARK2 MAVS MAX MCC MCF2L MCL1 MCRIP1 MDH2 MDK MDM4 MED13 MED8 MEST METRN MFAP1 MGAT4B MGLL MGST3 MIA2 MICOS10 MID1IP1 MKNK2 MLLT1 MLLT3 MLLT6 MMAB MMP24OS MOGS MORC2 MOV10 MPC1 MSN MSRA MT-ATP6 MT-CO2 MT-CO3 MT-CYB MT-ND3 MT-ND4 MT-ND4L MT-ND5 MTA2 MTCH1 MTCL3 MTSS1 MTSS2 MUC3A MUL1 MVB12A MVB12B MVD MVK MX1 MX2 MYD88 MYG1 MYL6 MYL6B MYO18A MYRF N4BP1 NAPA NAXE NBN NCKIPSD NCOA1 NCOA6 NCOA7 NCS1 NCSTN NDUFA13 NDUFA2 NDUFA5 NDUFAF3 NDUFAF8 NDUFB11 NDUFB5 NDUFB6 NDUFB7 NDUFC2 NECTIN2 NEDD8 NEFM NETO1 NEU1 NEURL1 NEURL1B NFATC4 NFE2L1 NFKBIZ NHERF1 NHSL3 NKX6-1 NLGN2 NLRC5 NMRAL1 NMT1 NOP53 NPDC1 NPLOC4 NR1D2 NR2F1 NR2F6 NR3C1 NR4A1 NR4A2 NR4A3 NRDC NREP NSA2 NSD1 NSDHL NSMF NT5C3A NT5DC2 NUB1 NUCB1 NUDCD3 NUDT3 NUMA1 NUP210 NUTF2 OAS1 OAS2 OAS3 OAZ1 OAZ2 OGFR OLFML3 ONECUT2 OPTN ORAI2 OS9 OTUB1 OTUD3 OXA1L P3H3 PAK6 PAM PANK3 PAPSS2 PARD3B PARP10 PARP12 PARP14 PARP9 PARVA PARVB PATL1 PBX1 PBX2 PBXIP1 PCBD1 PCDH17 PCDHB5 PCGF5 PCSK1 PCSK1N PCSK2 PCSK9 PDGFA PDIA3 PDK2 PEG10 PEPD PERP PFDN5 PGD PGLS PHF1 PHF11 PHF12 PHF21A PHGDH PHPT1 PI4KA PI4KB PIK3AP1 PITPNM2 PKM PKN1 PLA1A PLAAT3 PLAC8 PLCB4 PLCG1 PLD5 PLEKHG6 PLEKHM2 PLOD1 PLPP3 PLPPR3 PLSCR1 PLXDC2 PML PMVK PNPT1 PNRC1 POGK POLR1D POLR2L PPIB PPL PPM1K PPP1R15B PPP1R17 PPP1R37 PPP1R3C PPP1R9B PPP2R3B PPT1 PRDX2 PRDX5 PRDX6 PRICKLE3 PRKACA PRKAR1A PRKAR2A PRKD2 PRKDC PROM1 PROSER1 PROSER3 PROX1 PRRC2A PSD PSD4 PSMB1 PSMB10 PSMB4 PSMB5 PSMB8 PSMB9 PSME1 PSME4 PTBP3 PTK2B PTMS PTPRF PTPRN2 PTPRS PTPRT PTTG1IP PYGO2 QARS1 QDPR QKI QPCT RAB11FIP1 RAB13 RAB25 RAB39A RAB3B RAB3C RAB3IL1 RAB4A RAB8A RABAC1 RABGAP1L RABGGTB RABL6 RACK1 RAP1GAP2 RAP2C RAVER1 RBCK1 RBM3 RBP1 RCAN2 RCAN3 REEP1 REEP5 REPIN1 REXO2 RFFL RFX3 RFX5 RGS2 RHOA RIGI RMND5A RNASE4 RNASEK RNF11 RNF19B RNF213 RNF31 RNF43 RPN1 RPP25 RSAD1 RSAD2 RSF1 RTL8B RTL8C RTN3 RTN4 RTN4RL1 RTRAF RUBCN RUNDC3A RUSC1 S100A13 S100A6 S100PBP SAMD9 SAMHD1 SAP30L SAT1 SAT2 SC5D SCAMP5 SCARA3 SCARB2 SCD SCG2 SCGN SCLT1 SCP2 SDC4 SDK2 SDR39U1 SEC11A SELENON SELENOP SEMA5A SEMA6D SEPTIN11 SERF2 SERPING1 SERPINH1 SESN3 SESTD1 SEZ6 SEZ6L SFI1 SGCB SH2B1 SH3BGRL3 SH3BP5L SH3GL2 SH3GL3 SHANK2 SHB SHC1 SHF SHFL SHISA5 SIL1 SIPA1L1 SIX2 SLC12A7 SLC25A28 SLC25A3 SLC25A39 SLC25A6 SLC2A13 SLC2A4RG SLC35F5 SLC38A3 SLC39A10 SLC41A1 SLC43A3 SLC49A4 SLC4A8 SLC67A1 SLC7A5 SLC9A7 SLC9D1 SLFN5 SLIRP SMAD3 SMAD7 SMARCA4 SMARCAD1 SMARCD1 SMDT1 SMG5 SMIM29 SMIM32 SMIM5 SMIM7 SND1 SNF8 SNRK SNRPN SNX1 SNX6 SNX9 SOCS2 SOCS6 SORBS3 SORCS2 SORL1 SOX4 SP100 SP110 SP140L SPATC1L SPATS2L SPCS1 SPECC1L SPEN SPINT1 SPTAN1 SPTBN1 SPTBN4 SQSTM1 SRC SRCAP SREBF2 SRF SRP9 SST SSTR1 ST6GAL1 STARD5 STAT1 STAT2 STAT5B STAT6 STC1 STK39 STMN1 STMN2 STRAP STRIP1 STRN4 STX12 SUMO2 SUMO3 SUSD6 SVIP SWI5 SYAP1 SYN1 SYNGAP1 SYNRG SYT13 SYT5 SYT7 TAB2 TAF10 TAGLN3 TAOK1 TAP1 TAP2 TAPBP TASOR TBC1D20 TBC1D9B TBCB TBCC TCEA3 TCEAL4 TCEAL5 TCERG1 TCF20 TCN2 TDRD7 TENM1 TENM3 TENT5A TET3 TEX2 TFRC TGFBR1 TGFBRAP1 TICAM1 TIMM10 TIMM13 TIMM17B TM9SF1 TMA7 TMBIM1 TMCO1 TMED8 TMEM129 TMEM140 TMEM167A TMEM219 TMEM229B TMEM238 TMEM268 TMEM62 TMEM63A TMEM97 TMSB10 TMSB4X TNFSF10 TNIK TNR TNRC18 TOLLIP TOM1L2 TOMM20 TOMM6 TOMM7 TOMM70 TPGS1 TPH1 TPRA1 TRAFD1 TRANK1 TRAPPC9 TRIB1 TRIB3 TRIM14 TRIM21 TRIM25 TRIM33 TRIM56 TRIM9 TRIQK TSC22D4 TSHZ1 TSHZ2 TSPAN3 TSPAN7 TTC3 TTR TTYH3 TUBA1A TUBA1B TUBA4A TUBB2A TUBB2B TUBB3 TUBB4B TUBG1 TUSC3 TXLNA TXNIP TXNL4A UBA52 UBA7 UBAC1 UBE2E1 UBE2I UBE2L6 UBE2QL1 UBE2V1 UBE4B UBL3 UBN1 UBR5 UCHL1 UCP2 UFC1 ULK1 UNC13A UNC13B UNC50 UNC93B1 UQCRB URGCP USF2 USP18 USP22 USP25 USP6NL USP9X VANGL2 VARS1 VAT1 VAV2 VCF2 VIL1 VIM VPS25 VPS37A VPS39 VPS54 VPS72 VRK3 VWA5B2 WDFY1 WDR13 WHAMM WHRN WIZ WNK1 WSB2 XAF1 XKR7 XRN1 XRRA1 YBX1 YEATS2 YJU2B YPEL2 YWHAE YWHAQ YWHAZ YY1 ZBTB2 ZBTB20 ZBTB39 ZBTB4 ZBTB42 ZBTB47 ZC3H4 ZC3HAV1 ZCCHC2 ZCCHC24 ZDHHC18 ZDHHC9 ZFAND3 ZFP36L2 ZFP41 ZFP91 ZKSCAN1 ZMAT3 ZMIZ2 ZMYM3 ZNF263 ZNF264 ZNF3 ZNF362 ZNF410 ZNF592 ZNF618 ZNF687 ZNF703 ZNF706 ZNF783 ZNFX1 ZRANB1 ZSCAN29 ZSWIM9
Column: media-2.xlsx-Sheet1-EC_cells_1_MDA5_946T_-_Ctrl_vs_IFNa_48_h

Genes (158): ABHD16A ACD ACTG1 ACTR1A ACVR1B ADGRG4 AHCYL2 AKAP11 AKAP8 AMPD2 ARPP19 ATP5MC2 ATP5ME ATP6V1G1 BASP1 BCAR1 BCOR BEX2 BHLHE41 BRD4 C19orf53 CAMK1D CAMK2N1 CARHSP1 CBX6 CD68 CD81 CD99 CIC CIRBP CNGA3 CNPY3 COMMD7 COPA CSTB CUEDC1 CYB5R3 CYSTM1 DCAKD DNAJC11 DNAJC5 ECE1 EIF2B4 ELOF1 EPHX1 EPM2AIP1 ERICH3 ERO1A F10 FAM241B FKBP15 FLYWCH2 FMC1 FNIP2 GCH1 GPBAR1 GRSF1 GTF2A2 H1-10 H2AJ HEXA HEXB HMGCR HNRNPDL HS2ST1 HTATSF1 HUWE1 IDI1 IFRD1 INA INTS10 ISCU KRT18 LENG8 LRP10 LRP11 LY6H MAFB MAGED2 MAML3 MAP7 MAPK8IP2 MARCHF9 MCF2L MED25 MEF2A MFAP2 MLLT3 MMP24OS MSL1 MSN MT-CO1 NAXE NDUFC2 NEMF NHERF1 NOL7 NONO OTUB1 PCDHA4 PCGF2 PDZD8 PGF PHF10 PHF6 PLCB4 PLP2 POLR1D POM121 PPDPF PRDX6 PRKAR1A PTPA PUM1 PYGB QDPR RALA RELCH REPS1 RERE RNF208 RNF44 SCARB1 SCFD1 SERF2 SERPINF2 SH3BGRL3 SH3GLB2 SLC25A1 SLC27A4 SLC2A13 SLC3A2 SNX12 SOX12 SPCS1 SRCAP SRP9 SSBP4 STMN1 STX1A TATDN2 TCF25 TIMM17B TLK2 TMEM132A TRAF3IP2 TRNP1 UBA52 UBE2E2 UQCR10 VASP WDFY3 XBP1 ZBTB7B ZDHHC5 ZDHHC9 ZFAND1 ZNF274
Column: media-2.xlsx-Sheet1-EC_cells_1_MDA5_946T_-_Ctrl_vs_poly_I_C_24_h

Genes (241): ABTB2 ACIN1 ACTG1 ADA2 AGRN AP1G2 ARGLU1 ARHGEF10L ARHGEF2 ARHGEF40 ARID3A ARIH1 ATG13 ATN1 ATP5MC2 B2M B3GAT1 BPNT2 BSG BTG2 CAMSAP3 CAPNS1 CBFA2T3 CBX4 CCNC CEP164 CFL1 CFL2 CHFR CIC CLIP2 COX16 COX4I1 CTSD DCAF8 DDB1 DNAJA2 DPP7 DTX3L DUSP1 DVL3 ECHS1 EEF2 EGR1 EIF1 EIF2AK2 EIF2S3 EIF3H EIF4E2 ELF3 EPS8L2 EPSTI1 ERO1A EVA1B FAM168B FAM193B FAM222A FAM50A FBXO44 FLCN FOS FOXP4 FTH1 FXYD6 GAA GCG GHITM GIPR GOLM2 GRIPAP1 GUSB H2BC21 HIGD1A HNRNPR HSP90AA1 HSPA1A HSPA1B HUWE1 IDH1 IFI35 IFI6 IFIH1 IFIT1 IGFBP2 INPPL1 INS INSM1 IRF9 ISCU ISG15 IWS1 JAZF1 JUN JUND KCTD12 KIF12 KIF1A KIFAP3 KIFC2 KLC2 KLF6 KRT18 LAMP1 LENG8 LGALS3BP LMX1B LRATD2 LRPAP1 MAGED1 MANSC1 MAP1B MAP6 MAP7D1 MAPK8IP3 MAPKAPK2 MARCKS MARCKSL1 MBTPS2 MCL1 MEST METTL17 MEX3D MLLT3 MMGT1 MNX1 MORC2 MPRIP MT-ATP6 MT-CO1 MT-CO2 MT-CO3 MT-ND3 MT-ND4 MT-ND4L MTCH1 MTCL3 MTSS1 MX1 MXD4 MYO18A NCSTN NDFIP1 NDUFA2 NDUFA5 NFATC2 NKX2-2 NOP53 NR2F1 NR4A3 NRSN2 OAS1 OAS3 OGFR ONECUT2 PARP12 PARP9 PAX4 PBX1 PBXIP1 PCSK1N PFN2 PHF5A PILRB PKN1 PNRC1 PPP1R37 PPP1R9B PPP6R1 PRKAR1A PSMC5 PSMD7 PTMS RAB39B RAP1GAP2 RBCK1 RBM6 REEP5 RNF213 RNH1 RRBP1 RSRP1 RTL8C RTN3 RTN4RL2 RTRAF SCARB1 SCGN SCRIB SDCBP SERTM2 SF3A2 SLC35B1 SNF8 SNRPN SPHK2 SPIRE2 SPPL2B SRC SRF SRP9 SSBP4 SST STAT1 STAT2 STX1A SYNGAP1 TASOR TBC1D16 TMEM183A TOMM70 TRIB1 TRIM14 TRIM25 TSPAN3 TSPAN7 TTLL3 TTYH3 TUBA1A TUBA1B TUSC3 UBA52 UBE2L6 UBE2R2 UBL3 UBR5 UBXN6 UFC1 UFM1 ULK1 USF2 VAMP2 VBP1 VPS16 VPS54 XKR6 YJU2B YPEL2 ZFHX3 ZFP36L2 ZMIZ2 ZNF160
Column: media-2.xlsx-Sheet1-EC_cells_1_MDA5_946T_-_Ctrl_vs_poly_I_C_48_h

Genes (348): ABLIM1 ACAP3 ACAT1 ACTB ACTG1 ADA2 ADRA2A AGPAT5 AHDC1 ALDH9A1 AMPD2 ANKRD13D AP1G2 AP1S1 AP2B1 ARGLU1 ARMCX3 ARRDC3 ATOX1 ATP5F1B ATP5MC1 ATP6AP2 ATP6V0D1 ATP6V0E1 ATP6V1A ATP9A ATRAID BASP1 BAZ2B BCAP31 BCAR1 BCOR BEX2 BEX3 BEX5 BORCS7 BPNT2 BRD4 C12orf57 C18orf32 C19orf53 C1QL1 CACNA1H CALCOCO2 CALM2 CAPNS1 CASC3 CASZ1 CBFA2T2 CBLN1 CBR1 CBX6 CCDC69 CCNL2 CD24 CD59 CD99 CDC123 CEBPZOS CELF2 CFAP95 CIC CKB CMTM6 CNPY3 COMMD7 CORO1B COX6C CPE CTSA CYBA CYP51A1 DHRS7 DLG4 DMTN DNAJA1 DNAJC12 DPH3 DRAP1 ECE1 EEF2 EHMT1 EID1 EIF1 EIF4A1 EIF5 EMC7 ENSA EPCAM EPM2AIP1 EPS8L2 ESD F10 FADS2 FAM241B FAM32A FBXW4 FDFT1 FEV FH FKBP10 FOXO1 FOXP4 FUS FXYD6 FYRD1 G3BP2 GAD2 GALNT2 GMFB GNAQ GNAZ GNS GOLM2 GPC3 GRIA3 GSE1 H2AJ HEXA HINT1 HMGCR HMGCS1 HNRNPD HNRNPH2 HS2ST1 HSD17B10 HSPA1B HSPA5 HTATSF1 ICMT IDI1 IGFBP5 IL13RA1 INSM1 ISCU ITM2B JUN JUND KCMF1 KCNC3 KIAA0586 KIFC2 KLC1 KLHDC10 LAMP2 LAMTOR3 LAPTM4A LAPTM4B LASP1 LDB1 LENG8 LIPA LRIG3 LRP3 LSM4 LUC7L MAGED1 MAGED2 MAGEH1 MAML3 MAN1A1 MANSC1 MAP7D1 MAPK6 MAPK8IP2 MARCKS MBD3 MCF2L MCRIP1 MED22 MEP1A MLXIPL MMP24OS MPC2 MSMO1 MSN MTCH1 MTCL3 MXD4 MYBBP1A NARS1 NDFIP1 NDUFA1 NDUFA5 NDUFB9 NDUFS5 NKX2-2 NLRP2 NONO NOVA2 NPC2 NPDC1 NUS1 OCIAD1 ONECUT2 PAFAH1B3 PARM1 PARP6 PATZ1 PBDC1 PBX2 PCGF2 PCMT1 PCSK1N PDHB PEA15 PGRMC2 PHF2 PHF6 PILRB PLCB4 PLEKHA6 POLR1D POLR2B PPCS PPDPF PPP1CB PPP1R9B PPP3R1 PRDX1 PRDX4 PREP PRKAR1A PRPF39 PRPF8 PSIP1 PSMB1 PSMF1 PSMG1 PTMS PTPRD PTPRF PYURF QDPR QPCT RAB11A RAB1A RAB2A RAB3B RAB3C RABGGTB RABL6 RAC1 RAP1GAP RAP1GAP2 RBM10 RBM15B RBM3 RBM6 RCN1 RERE RHBDD2 RNF128 RNH1 ROMO1 RSRP1 RUNDC3A RYR1 SAFB SAP18 SAR1B SC5D SCARB2 SCD SCG2 SCG5 SCP2 SDC4 SEC16A SEC61A1 SEC62 SELENOF SELENOI SEM1 SERF2 SERINC1 SERPINF2 SERTM2 SEZ6L2 SF3B5 SH3BGRL SKI SLC25A1 SLC29A4 SLC2A13 SLC44A1 SMIM15 SNAP91 SOX12 SOX4 SPCS1 SPTBN4 SRCAP SRP9 SSR4 SST STMN1 STOML2 SULF2 TAGLN2 TATDN2 TBL1XR1 TCF25 TLCD3A TLK2 TM9SF3 TMED7 TMEM14A TMEM176A TMEM176B TMEM183A TOMM20 TPM1 TRAM1 TSPAN13 TSPAN3 TSPAN7 TUBB3 TUSC3 TXNDC11 UBA5 UBA52 UBB UBE2E2 UBE2G1 UFM1 UGDH UGT8 ULK1 UQCRC1 USF2 USP18 VAMP3 VAT1 VEGFA WDR83OS WSB1 XBP1 YIF1A YTHDF3 ZBTB20 ZDHHC15 ZFP36L2 ZFTA ZNF274 ZNF516 ZNF83 ZSCAN18
Column: media-2.xlsx-Sheet1-EC_cells_1_MDA5_946T_-_Ctrl_vs_CVB3_24_h

Paper: PMC12776413 (part 2 of 14)
